Paper: PMC9678210
Source: Rummagene, which extracts columns of genes from supplementary tables. Genes are given as human symbols even where the study used another organism, and not in the table's order.

Column: mmc1.xls-Criteria_-_Stock_Performance-Unnamed_2; mmc1.xls-Criteria_SOP-Unnamed_2
Caption: MMC S1Dataset
Genes (7): C7, C5, C2, C4A, C9, C6, C3

Column: mmc1.xls-Criteria-_DPC-Unnamed_6
Caption: MMC S1Dataset
Genes (6): C7, C2, C6, C4A, C3, C5
